Gene lists read by software from the paper's tables and supplementary files (Rummagene). Names were converted to human gene symbols, whatever the organism studied; row order is not kept.

Genes (10): ANGPT1, CCL2, CCL20, CCL5, EGF, FGF7, HGF, IDO1, IGF1, IL6
Column: ijms-24-09356.pdf-0-Proteins

Genes (17): ANGPT1, CCL2, CCL20, CCL5, EGF, FGF7, HGF, IDO1, IGF1, IL10, IL6, LIF, MMP2, MMP3, MMP7, TIMP1, VEGFA
Column: ijms-24-09356.nxml--Proteins
Caption: MSCs a paracrine tool [56,57]. These trophic factors could contribute to different wound-healing phases (**Table 1**)  Proteins related to wound healing in MSCs-derived secretome [58,59,60,61,62,63,64]ANG-1BMPCCL2CCL5CCL20EGFFGF-7FollistatinG-CSFGM-CSFHGFICAMIDOIGFIL-6IL-8IL-10InsulinLIFLipocalin-2MCP-1MMP-1MMP-2MMP-3MMP-7PDGFPGE2Serpin E1TGF-β1TIMP-1TIMP-2uPARVEGF

Paper: PMC10253384
